Gene lists read by software from the paper's tables and supplementary files (Rummagene). Names were converted to human gene symbols, whatever the organism studied; row order is not kept.

Genes (1419): DEFB129 ARID1A AGXT BEAN1 DCSTAMP TIPE2 LARP7 HSPG2 MYCBPAP DPYS MICU1 RARG RPE BTBD19 METTL25B RCC1 NKX2-5 UNC93A ITK EIF5A2 METTL5 WNT6 TTLL7 FEZF2 AK8 HAL GFM1 NDUFS4 NSMCE3 CCDC38 SOS2 LGALS9 KCNJ11 CDK2 GFRA1 SNTN USP10 TNFSF9 HTR3A TAF13 HDGF BBIP1 LIN28A PLAUR THSD4 UCKL1 ADGRB2 CCDC121 ABHD18 GTF3C6 PNPLA6 FAP ECM2 GLS2 CCDC102B MSL2 CELSR3 SRRM1 MAJIN SH2D4A CDH3 ZNF746 KIFAP3 MSC POLR3G IL6 CCDC197 ALOX15B FGF20 MYBPC1 DOCK3 LCN9 HNRNPL NPPB TMCC1 MBLAC1 ADAMDEC1 DRAP1 HK1 JMJD1C CEP85 SCRN3 KCNA2 PCOLCE2 MTSS1 XIRP1 FAM20B CCL25 CCDC30 ZFP41 LARP1B IMP4 TLR7 EXO1 DMTN TMEM147 NT5DC3 NUMB MEIOC GALNT3 ENTPD6 RBM25 GPBP1 SRPK1 PCCB RIPK1 UTP25 CD27 SEPTIN11 C12orf71 BICD2 VAV2 HAUS7 GPN2 MTMR3 RPL27 MRPS28 BSND PIGV MFAP4 THBS1 ITGB7 PINK1 SSR1 SCGB3A2 MLF1 GINS1 ACOX3 ABCC12 VEGFC LIN28B TSPAN9 IGF1R EPS15 NFIC ZNF250 GPR65 SLIT3 DHDDS TRAPPC14 SLC25A21 DGKA OR4C11 RACGAP1 SYT6 APEH WDR82 SLC30A4 UBE2E3 PEX7 TRIP6 CABCOCO1 DYNLT4 PIGB CSPG5 CSAD CMTM1 EGFR SYNDIG1L RIPOR2 BATF2 TMEM245 ZNF436 SLIT1 KCNJ1 RPL8 UFSP1 CLIC4 CCDC146 COL16A1 RPF2 ODAM PPA1 NDUFAF4 OR4A16 KRTAP4-9 NAA16 GPATCH3 TSPAN3 SYTL4 PTRH2 FAM76B FAM107A GLYCTK CHCT1 HOATZ PLK4 ZMIZ1 EHHADH SLC37A4 PPFIA4 RPL22L1 TOR3A RNF181 DMBX1 SP140L GOLM2 SQSTM1 KIFC3 FAM13A TXNDC11 SRRT IFNL1 CRHR2 TAF3 ALLC ISG20L2 CLEC12A FRAT2 FBLL1 YPEL3 TLE5 NCK1 CATSPER4 ASB18 SP100 OGFOD3 CGNL1 DONSON GPN1 CCDC59 IL31 TSC1 C10orf120 PTER F2 AQR NAPA GCAT EVX1 NCMAP ATP5MK SMIM43 KLRF1 PEF1 PPP2R3C CERS2 PRSS55 MPL MCUR1 NKPD1 FGL1 IFT54 PIGF PHYH CXCL12 DCP1B CBX4 UGCG INAVA LTO1 HHLA2 C1orf167 ITGA10 F11R LIPN PDZK1 POPDC1 DRC4 SHROOM4 ABL2 BRD3 SEMA3G MARCHF3 ADAMTSL2 HSPA4L MYBPHL DEXI IFI35 TUBGCP6 TFB2M SEPHS1 CEP170 CMTM3 PDE4B RBM19 MIDEAS CTXN3 SLC35E4 WRAP73 ARMC10 PACSIN3 C6orf120 PIMREG OTOG ARMCX6 THOC2 PLEKHA4 CGN GOLT1A CIRSR ADAMTS13 TM4SF19 PHLDA3 NALF1 TRIM59 ESRP1 PNPLA3 DTX1 L2HGDH MCM10 SH3GLB1 SLC2A2 NDUFB9 RIN2 RPS8 CREBL2 ATP5F1A FZD8 CYP46A1 MEIS2 YBX1 COL4A4 CENPE POLE3 KIAA0408 CCDC27 SSBP1 ZDHHC18 NEK6 BCL2 MYO1F YIPF5 CADM4 DCAF4 ENOX2 NEUROG2 LRRC17 OPTN IRX3 CDCP1 KDELR1 CISH QPCTL TDP1 KRTAP4-11 SECTM1 IFT80 TAS2R5 GMPR2 BEST3 GMCL1 SHISA3 TOP1MT TK2 PABPC3 LIPM KCND2 ALDH4A1 SPIN1 GCNT2 NDRG3 TBX3 USP28 ARMCX1 TTPA AFMID NFIB TTC36 GALNT10 MTMR11 MAGOH SLC22A17 RUNDC3B EIF3J GGT1 SNRNP27 MED21 CGB5 NKD1 SLC35G2 FRMD4A ARHGAP22 SARNP PI15 CYP24A1 IDH1 BCL9 ADARB2 MPP2 GSN C15orf62 NKX6-2 FABP6 NTNG2 BRD7 RFC4 H1-0 LZTS2 GCN1 ACTB SAMM50 CFAP276 TMEM89 TNS1 PWWP3B TMEM18 CALU CELA3A SHOC2 FSHR H2BC21 KLF5 CYBC1 LXN CGB3 PPP2CB RINL MCU BGN PSORS1C2 PAGE1 MEGF11 OR5M3 MAPK1IP1L SMARCAL1 PCSK7 FDCSP ZNF677 CYP3A43 TDP2 SORCS3 AGTPBP1 FAM181B ZNF517 TNFRSF19 TBL1X TMIGD3 PGBD5 PEX2 TAF5 ZFR SELENOO RAB11FIP3 MST1 NR0B2 NPAS3 EPS8L3 RNF138 ZNF34 NID1 KRT15 OPA1 UPF2 RAP1A KIF25 SLC12A3 RIMS4 S1PR5 SMPDL3A HYI RP2 MOSPD3 ABR TRAIP RHNO1 CLEC4C AFF1 FAM209B CELA3B CAMSAP2 CCND2 DSEL CLEC14A CHRNA9 DNAH14 REG3G PTPRD FAM163B C1orf87 AKR1B1 PKMYT1 SPG11 BTG4 CNTN2 PIM1 MAP1S PHKA2 PHF7 HMGN2 C10orf95 ZNF7 FGF6 RHPN1 CLCNKA AGA KREMEN2 SFN IGLL1 ZSCAN1 HJV BIRC5 ZNF593 C3orf62 MRPS27 CAPZA3 ZMAT5 CSRNP3 GLB1L2 DHRS2 GPR63 GPX4 ZNF135 MAST2 COX7A1 GPATCH2L TCOF1 IL25 SLAMF8 CXCL14 EHBP1 SPOCK3 HMGA2 TMOD4 HOMER1 FDXR CGB8 FAM110D C16orf46 BRCA2 CAPN5 CAPNS1 NINL TYW2 REPS2 PRUNE1 ANXA9 GRK4 CCDC136 VPS16 INA BCAT2 SETDB1 SAMD10 TNNI2 TAS2R4 C17orf67 CALCOCO1 PSPC1 COL6A3 DDX11 DNAJC6 ZDHHC20 POMZP3 OR7G3 ZNF273 URAD FBXL13 IGFBP6 MT4 RNF157 DBR1 IFT46 STPG3 KCNIP4 WIPF1 GPR153 PIK3CD VCF2 MRPS9 C1orf52 BMF ADRM1 SIM2 DMAC2 PLAC8L1 SLC25A40 TFR2 ADAM19 KDM4D KNG1 CXCR4 C21orf91 EDA LRFN1 SBF1 STYK1 SLC30A8 ZNF502 TBC1D8B DDX10 SLC6A15 AVEN GC SORBS1 DMRTA2 RNF113A CCL20 FAM110A PHYHIPL PIK3C2A PPM1M DNAH8 PHLDB1 NDNF ARMCX2 VAMP3 FHIP2B LYST BAP1 ACHE FOXR1 URM1 GATA4 CST6 TIGD1 TSGA10IP HKDC1 LRRC47 LCMT1 SPATA31H1 ZNF618 GRIN2D CLK2 SMC4 RGS3 ZDHHC14 CLEC9A SPAG9 CCDC54 TLCD3B TRDMT1 LAMB3 IPPK BLVRB LGALS4 TRIOBP ZNF770 ZNF185 TEX15 DHRS7 ALOX5AP GPHA2 NAPEPLD OR8J3 PDZD7 BDNF DNAJC14 ING3 TIMM17A MMP20 KRT81 TLE1 AMIGO1 CDV3 TMEM263 REG1B LPO GDPD4 LTBP2 EP400 PRND GART USP39 TUBAL3 BCL10 KRT19 TAF1B EDNRA SDC3 PPP6R2 ZMYM5 LRRC75B GPR155 EPB41L5 TNNC1 MCM9 MKS1 PPP2R5B SMIM45 VGLL4 SLC36A4 TMPRSS11B ZNF3 RFNG CDC42BPG CRIPT SF3B4 SOX30 DZIP1L NNAT LEF1 RPS13 EHD1 HSPB8 MEGF6 GCNT7 BATF3 MXRA7 COXFA4 CTSS PCID2 PLK3 PRSS37 CDX2 C6orf62 RNF150 FAM20A CWC15 ABCC8 MPHOSPH8 C3orf80 SLC25A42 HNRNPR DTX2 PER3 INSC RTF2 CCDC3 PPT2 SYAP1 ATP8A2 SPA17 CLSTN2 KPTN CHRNA7 BPGM AMPH ITPR3 PROK2 AKAP13 DCHS1 PURG VN1R2 CHI3L2 VDAC1 RIC8B TIMM9 TMEM239 C4orf36 PLEKHA6 HELT UQCR10 RPS6KA1 CBLL1 RILPL1 NAT1 SLC25A10 SLC12A9 ANKRD50 GMEB1 CYP26B1 RAB30 LOC441239 B3GAT1 CSRP1 NFAT5 DYSF PYGB TXLNG PATJ MICA WDR75 KRT7 SMIM11 RNF112 GPC5 RASA3 NEDD8 PHACTR4 ARFGAP2 SCIN RASSF2 METTL25 AKT3 UPK2 ARFGEF1 COL3A1 IP6K1 SDCCAG8 CSPP1 SNRNP35 ACTL6B ARHGAP19 DPF1 CETN3 NELFB CST4 HSD17B14 CACNA1D KIAA0319 ARL13A GIGYF1 ECH1 RGPD4 HEMK1 SPSB4 DCXR CDH1 HS6ST2 MYO7A DNAH1 ZNF133 MLLT3 TMEM50B SDR42E2 EIF1AD SBNO2 RCHY1 SVOPL CTNNA2 ZNF835 KATNB1 DPPA3 RGS8 KIF1A LYSMD1 LSM7 FAM209A AGR2 ELP2 PAQR4 MTMR2 DUSP18 ADAM8 TGFB3 ELF4 CACUL1 HEXA SEMA6C TIPRL NDUFA1 LRRC7 CDC20 SUV39H1 KCMF1 ZP3 TOPBP1 GLIPR1L1 FZD10 INTU GMFG TRMT6 POLR2E KRTAP4-12 TMEM25 PNN H3C15 LHX5 SOFU1 VRTN SERTAD2 TPRG1L ZNF541 FEM1C XG ZSCAN21 TRARG1 RHOU ELOVL1 NDRG4 HORMAD2 URGCP DDIAS EFS NEUROD4 BAAT HSPB7 GABRA5 PENK CASS4 SNX19 SMIM23 VCPKMT SGK1 ZAN CENATAC TFF3 VAT1 GVQW3 CLDN20 BNIPL ATP13A2 OR52W1 ADRB1 WAS BEND2 MAB21L4 YWHAE PSEN1 THAP6 PMEL GGTLC2 SOAT2 TIE1 SEC14L3 PRCP GMPPB C2orf68 ACOT13 LPP CKLF TMCO5A KAZALD1 TPD52 BSN PSMA5 FGD1 EIF4E ATXN10 SPTB CDH22 PHB1 KRT16 SCAMP3 VGLL2 ALDOA VCX3B GSX2 TLDC2 ECI2 TSTD1 LINGO3 KRT14 SZT2 MBLAC2 PDCD4 AXIN1 CBFA2T3 ZNF282 RGS18 LRRC8D POLM MTHFD1L CLEC16A FOLR3 GIMAP1 TBX6 ASCL2 TMEM235 MCM8 ACSBG2 GPS1 MAN2B2 SLC10A6 MINDY1 CMTM2 ANXA1 MANF GREM1 BMP1 KLK3 RND1 B9D1 U2AF1 SERPINE1 TRPV5 B3GLCT UNC13A TPST1 LEMD1 PCNP BRF1 CTSK CZIB SGSM2 YTHDF2 ZNF609 RNF123 EIF1 CCDC60 TCP11L2 TPSD1 GRXCR1 HGFAC PIK3R3 RFXAP DENND2D ZNF12 ELOA GABPB2 SULT1C4 MRPS24 PRKAR1A LGALS12 PRR18 PPP1R9B ECHDC1 GGH TMED7 CIROZ ARMH1 KIF2C PGAP6 ATF7 DIRAS2 RDH5 RNF182 OR7G1 CRKL HSD11B1 ERG28 KRTAP1-5 EPHB6 KLHL31 POP7 MTBP GCHFR HEPHL1 PCED1B DGKE SLC2A12 HEXD NET1 TMEM150A PPP4C ALAD KMT2A POLR3GL RBMS2 OPN1SW CHIA KNCN RRP12 ABI3 KCNH7 MSI1 SCAF8 MRPL42 SPRYD4 ELAPOR1 UPB1 ZNF652 ASF1A HADH OR4A15 UBA7 CGB2 SNRPD3 CCHCR1 ZNF583 TMEM248 C3orf18 ADGRG7 ZNF195 KCND3 ASB2 MAPK3 BHLHA9 AHNAK DISP1 MTERF3 PEAK3 ARNT TMEM182 SON DBF4 IGSF9B PLG AVPR1B RPLP0 SOX17 UBE2K KCTD16 BTBD6 SERPINB2 EPX NID2 LHFPL4 LMNA TMEM140 AK5 SALL4 ATMIN NSDHL DGKB CPNE8 XCL1 NME9 RHOH APPBP2 ATXN7L2 HHIPL1 NQO1 TRNAU1AP RBBP7 CACNA1B SERPINA5 ITSN1 FIMP1 HORMAD1 VSTM2A GBX2 BLCAP SRARP BANF1 GRIN2C UBE2D4 UST PPIH KLHL38 SH2D2A LTV1 SLC27A4 EXOSC9 FOSL2 FAM111A NRG1 WNT5B KRT5 CGB7 TSPAN12 DISC1 PTPRA CTDSPL2 G0S2 SORT1 C9orf43 SLC24A4 OPRD1 OAZ2 ZNF292 GPX2 LRRC30 MYT1 PRCC GJB7 CYP4B1 CCNC RCAN2 COL14A1 BRINP1 CPT2 NME4 KIAA2013 JADE1 ST3GAL1 SMARCC1 FRAT1 DMBT1 TAF7L TSR1 A4GNT DCAF1 INKA1 ZNF628 STAG1 SLC8A2 RPL37A SMAD2 OR7G2 ABHD12 C1orf56 DLD FBXO4 LIN7C ST6GALNAC2 SULF2 SALL1 RRAGB TFG CKAP5 MICU2 CRYZL1 WNT16 CAPN15 MOGAT1 PCGF6 TRPV6 PCSK6 RORA CLCN6 ATL2 SART1 IFNGR2 UQCRB SNX20 OR9K2 SLC2A14 VMA22 SLC18A3 KDF1 RPS6KB1 PPP3R2 PTPN13 ITGAE CABP7 DNAJC28 BEST4 SLC39A6 WEE2 EIF4A2 FBXL6 PLA2G1B CYP19A1 RPS25 SPACA9 PGRMC2 HERPUD2 KRTAP1-1 ZNF683 RNF146 USP32 GNL3L FAM177A1 MAPK8 TULP3 DMAC2L VMP1 TIMP3 MFSD8 PLEKHA5 CNKSR1 SMARCAD1 CDH12 ELF5 RAI14 BDH2 LMO3 TRHDE LCP2 C5orf52 KIAA1614 WSB1 SUSD2 PTCHD1 GRHL1 BACE1 C11orf68 CETN2 SFMBT2 CRABP2 CMTM5 CARD10 ZGRF1 OR5T3 RAP1GAP TMEM65 KRTAP1-3 PSORS1C1 GALC OR13H1 P2RX7 HERPUD1 KRT78 UCMA LSM11 TTLL5 RHBDL3 VAMP5 CNTNAP2 TFB1M LRP8 TATDN1 TAF12 KCP BTBD3 KLHL22 MRM2 H3C14 RFXANK MRPL28 SNRPD2 FABP7 MOCOS IPO5 SMURF2 POPDC3 NUDC AMD1 BAZ1A BBS10 SLC67A2 MED8 PROP1 SPRYD3 FRAS1 BBX FAM171A1 ASCC2 KRTAP4-8 FAM185A MAPKAPK3 FOXR2 S100A8 TRAPPC4 CEP104 CLMN PUS1 MED18 RNF214 CTNNBIP1 RDX HAPLN1 MPO MMP19 NCR3LG1 RBPMS2 CNIH3 MUC13 RNFT1 ANXA13 PHF10 HCRTR1 CIMAP3 EIF3G PTGIS TANGO6 CDHR4 CUL4A PAPLN GIPR ZNF608 SLC25A31 LRCH1 GOLPH3L RNF139 CA4 OIT3 KRT75 AMDHD1 TTC29 GNB2 PDS5B HBZ MTHFD2 CYB561D1 WDFY2 FGF19 SYT8 OPLAH GCSH DNAJC17 NUCB2 ETV1 IL1RAPL2 ATP8A1 KLF16 NFIL3 NPPA NUS1 DPP10 ANO4 ERH SMIM21 SPINK5 NRBF2 F10 AEBP2 NOL4 TAS2R3 C3orf70 N4BP2L1 RTRAF OR5M9 FBLN1 SLC4A5 PEX11B VENTX KRT86 WDHD1 CNTNAP3B USF1 RBM28 BCAT1 NARF KEL UTS2R GSAP BPHL AMIGO3 CMTM4 SMTNL2 ARCN1 CENPM TNNI1 AQP6 TTR TRAPPC6B CYSLTR1 GHR RFX4 MTHFR SYPL2 PCM1 ARMC8 CD109 TINF2 C5orf63 SOCS4 EPN2 LRRC43 CLTC NCEH1 CCDC43 CLSTN1 RAPGEF2 PRR5L ZNF302 ZIC3 PTCH2 UBR3 RYR2 GNGT2 DES COMP NCALD ERC1 TPK1 NANP HAUS1 RAD54L2 OSBPL2 PANK3 SLC39A9 IFT57 PCED1A TEX19 ERICH4 CLCN4 EXOC3L4 MYMK EPO GDF11 LZIC ATG2A DMRTA1 TRMT10B TUBD1
Column: gbb0013-0663-SD5.xls-S5_gF_genes_minP_score_0_05-Ensembl_54_Gene_ID
Caption: Results of gene-based analyses

Genes (1421): TLE1 TYW2 F2 DNAH1 NEK6 ZNF12 SOS2 COX7A1 TMEM150A ITGAE BAAT AVEN AEBP2 LCN9 PLEKHA4 ARMCX1 PIM1 HS6ST2 OR9A4 CERS2 SLC24A4 MCM8 THTPA EIF3G GPR65 TMEM245 MTMR2 DCSTAMP KLF5 OGFOD3 MST1 TRAPPC4 RFC4 CYP3A43 MCU BRF1 HMGN2 FAM181B PDZD7 LZTS2 C16orf46 HEMK1 POPDC1 DUSP18 UFSP1 KRTAP1-4 RASSF5 ERICH4 SCRT1 NR0B2 SETDB1 TEX15 SCRN3 SFMBT2 CPNE8 ZNF98 TK2 RPE MICU1 FRAT1 CBFA2T3 POMZP3 KDELR1 GMPR2 TDP2 BTG4 GCAT TATDN1 GNGT2 SLC36A4 EPS8L3 ZNF195 ATXN7L2 FOLR3 CDC42BPG CGB7 NME4 MCM10 ZNF593 SH2D4A FAM185A INSC MTSS1 RPS6KA1 LRFN1 KIAA0319 RHBDL3 MTERF3 SLC4A5 TLDC2 ADAM8 N4BP2L1 SUV39H1 PPIH PENK FRMD4A EGFR PEX2 CTSS THAP6 UNC93A UPF2 SORT1 GPN2 LRRC30 SRGAP2 SGK1 MCM9 VDAC1 ARMC8 TFG NUMB TXNIP PPP2R5B MAST2 MYBPC1 ANKRD34A DSEL CCDC121 NUS1 RIN2 RINL IFT57 RHOH EP400 PGAP6 KRT15 PMEL KLHL31 CXCL14 BBS10 THBS1 ASB2 VPS16 NSDHL TRMT9B PHF7 PRND METTL25B TIGD1 CCL25 CELA3B PHLDB1 ECM2 APPBP2 PIGF DYNLT4 CRYZL1 XCL1 SP140L NCALD COL16A1 MICU2 ITGA10 F11R KPTN ZNF652 RAPGEF2 CGNL1 ATP8A1 LHX5 GPS1 DLD RBPMS2 LTV1 FBXL6 ACOX3 SNTN RGS18 ZSCAN1 WNT5B ELOVL1 TFB2M ZSCAN21 AFF1 ADRB1 CYP46A1 NID1 CSAD LRRC8D ZNF302 ALAD STAG1 PPM1M PAGE1 TMEM89 SMIM43 GCHFR DCHS1 TXLNG CIROZ TBX6 BRD3 EIF1 CLSTN1 TMCC1 NFIC CELA3A CPT2 TMEM248 AQP6 SLC8A2 TPK1 TINF2 SLC25A31 MIDEAS CDH1 DMRTA2 C12orf71 AVPR1B WNT6 RNF157 DNAH8 CLEC4C SLC25A40 CGN RCAN2 HOMEZ H3C14 CSPP1 C1orf167 URAD IRX3 FAM111A ZNF770 PROP1 KIF25 OR7G1 ACOT13 TNS1 SPA17 IL25 RAB30 RNF214 KATNB1 MED21 DCXR PLEKHA5 BMF NDUFS4 PMS2 CCDC54 RHOU EHHADH TSC1 SLC2A2 KIF2C ARMC10 ESRP1 GLI4 CDH12 CGB5 PCOLCE2 ADAMTSL2 MMP20 PTGIS FGD1 MAPK1IP1L NDUFB9 BSND LTO1 LIN28B LINGO3 MPHOSPH8 LYSMD1 SHROOM4 LYST PHKA2 KRT7 FZD8 HSBP1 SOFU1 RTF2 AKAP13 CMTM2 XIRP1 IP6K1 CCDC102B CABCOCO1 LCMT1 CETN2 C10orf120 ZNF185 SLC22A17 NTNG2 RARG NT5DC3 IMP4 BRCA2 PPA1 FGF6 HORMAD2 ITK C5orf52 PROK2 GPR153 SLC25A21 VN1R2 RNF113A TBL1X CAMSAP2 PTPRA HHIPL1 AMD1 GTF2I EXOC3L4 GNL3L ADAMDEC1 VENTX MRPS9 CENATAC TPSD1 CENPE S100A8 ZNF488 DCP1B CETN3 MCUR1 TUBGCP5 MKS1 PIK3CD C17orf67 RHNO1 SLIT3 GABPB2 C2orf68 RNF181 VMP1 RORA CASS4 C10orf95 BCAT1 CD27 VAMP5 COL6A3 GALC BBX OR4A15 KIAA2013 ING3 HK1 APEH DMAC2 HADH BLCAP TIPRL H2BC21 OPRD1 ZNF618 PEX7 LIPM GALNT3 CCDC59 GIPR PCSK7 SLC27A4 FEZF2 OR5M9 CYP19A1 PEAK3 NDUFAF4 CNTNAP2 RGS3 LMO3 BTBD6 AXIN1 SQSTM1 CLCN6 NKPD1 PTRH2 IL31 SSBP1 F10 TAF5 SPACA9 FOXR1 PPP1R9B MILR1 PCCB BGN TLE5 FAM13A RASA3 MTHFR TMEM185B HERPUD2 H1-0 TRPV6 ZNF609 UBR3 GPR155 GMFG KDF1 SMTNL2 CLCN4 CLEC14A LCP2 GSN SMC4 RHPN1 TSGA10IP ASF1A FABP6 TTLL5 CMTM4 TRARG1 MRPS27 VCX3B FAM209B ELF5 CCPG1 ADGRB2 GPR63 MYO7A TMPRSS11B RBM28 RUNDC3B RBM19 PPP6R2 TFF3 ITPR3 TCP11L2 KCTD16 SLC39A9 HSD11B1 ATF7 GPHA2 NELFB PRKDC SLC12A9 METTL25 RIC8B LGALS12 FAM107A CZIB EIF4E TLR7 FAM110D NFIB SMIM23 SEPHS1 IFT54 INAVA NCK1 SAMD10 GSX2 MOSPD3 VRTN BCL9 ZMIZ1 BICD2 WSB1 PATJ ANXA9 BEST4 TIPE2 HEXD SLC37A4 DHDDS KNG1 SORCS3 PLAUR TAF1B MSC BEND2 CACNA1B ERC1 AKT3 GLB1L2 PRUNE1 UQCRB FAM20A OR4C11 INTU MEIS2 NID2 MEGF11 SYTL4 C1orf210 UST SF3B4 HSPB7 EPN2 DRAP1 PHACTR4 SCIN NKX6-2 PAQR4 BAZ1A RAI14 MPO DPF1 VGLL4 RNF182 FBXO4 LIX1L CTNNBIP1 NOL4 ARHGAP22 ARCN1 HEPHL1 DEFB130A U2AF1 BACE1 GART PER3 CCDC60 SLC12A3 SH3GLB1 LIN7C TFR2 IPPK ACHE ZNF436 GCNT2 IFNGR2 TTR EIF4A2 LZIC RIMS4 ZGRF1 HSD17B14 ZNF34 HMGA2 OR51F1 SORBS1 ANXA13 NFIL3 KMT2A BCAT2 SNRNP27 PHLDA3 ABR RPL27 C6orf120 ALOX5AP ABCC8 DBF4 SDC3 KIAA1614 SCAF8 BCL2 CLEC5A PCSK6 RNF112 ALDOA CATSPER4 SLC6A15 DNAH14 KLK3 NPPB PCGF6 GALNT10 TMCO5A IFI35 CGB8 ZNF502 C15orf62 OIT3 RBBP7 EIF5A2 PCM1 INA ADRM1 AMY2B CUL4A CCDC136 TMEM140 CNIH3 FAM171A1 MRPL28 DMBT1 KEL LHFPL4 BPGM KRT19 ZDHHC14 IGSF9B DDX10 ZNF608 URM1 ZFR LRRC75B CDCP1 OSBPL2 FRAT2 SPATA31H1 FAM110A KLRF1 ASCC2 GGH LXN BNIPL RFNG RTRAF HTR3A SULF2 SCARF2 BEST3 ADGRG7 UBE2D4 SDCCAG8 ZNF541 MPP2 SERPINE1 SPIN1 VEGFC KAZALD1 PDZK1 TMEM25 GRIN2C GRXCR1 RDX NAT1 RPL22L1 LTBP2 H4C14 POPDC3 TIE1 SPINK5 TRMT10B C3orf62 TSPAN9 RILPL1 TRAIP GFM1 NRG1 GHR FGF20 SMIM11 TSPAN12 GLIPR1L1 KRTAP4-9 KRT16 WIPF1 KCND3 LRRC43 PHF10 CEP85 RNF138 PLA2G1B PTCH2 NKD1 ACTL6B HORMAD1 SHISA3 WDR75 SLC35G2 CALCOCO1 SYAP1 C3orf70 CSRNP3 YPEL3 KRT5 DMBX1 RPS6KB1 TRDMT1 GDF11 WEE2 ERG28 PLEKHA6 HYI CEP104 TBX3 PPP3R2 TIMM9 STYK1 AHNAK COMP CEP170 USP10 MRPL42 SOX17 PNN NDUFA1 MFAP4 CCDC43 RBMX NDRG3 EPHB6 SEC14L3 PEX11B IFT46 NARF GATA4 GJB7 OTOG CYBC1 PCID2 SNX20 PIK3R3 NFAT5 WRAP73 TCOF1 COXFA4 ZNF273 ELF4 ATG2A MMP19 RCC1 GGTLC2 HJV PCNP HSPA4L KDM4D ITGB7 DNAJC28 LGALS4 OPLAH PI15 TMED7 GIMAP1 FGL1 SNRPD3 WDHD1 UTP25 CACUL1 CKLF DES FAM177A1 VMA22 CLTC VCPKMT MAN2B2 ZNF677 SYPL2 TAF7L NKX2-5 DZIP1L RBM8A RASSF2 CLEC12B KLF16 GINS1 PURG OR5T3 ZNF517 TRHDE CDK2 CCDC38 DCAF4 PIK3C2A HCRTR1 DMRTA1 PEF1 IGF1R DGKA EIF1AD FDXR PPP2CB CLIC4 ZMYM5 TRAPPC6B MYBPHL KCNJ11 ZNF7 GDF10 FEM1C TTC29 LRCH1 SMARCAD1 EPO ARNT HNRNPL MRM2 NAA16 TEX35 NUCB2 GRHL1 KRTAP1-5 SLC18A3 UPK3B GPBP1 GDPD4 BBIP1 DPYS H2AC19 FAP RNF146 NQO1 LARP7 POLR3G IGLL1 MAGOH PSEN1 C6orf62 HNRNPR NSMCE3 SPAG9 SDR42E2 PRCC SOCS4 TMEM263 UGCG FOXR2 KRT78 PNPLA6 INKA1 CRKL ZNF628 HOATZ OR2S2 AQR SLC35E4 MTMR11 LMNA LSM11 ARL13A PIMREG CISH SLC30A8 COL3A1 IKBKE NAPA DGKB BSN MTBP LGALS9 BATF3 TIMM17A RAP1A MAP1S GBX2 AGTPBP1 SALL1 FZD10 ZNF250 ENTPD6 SPSB4 ST3GAL1 KCMF1 SECTM1 DDX11 NME9 ARMCX2 TUBD1 WNT16 UBE2K RIPOR2 CLCNKA GC HKDC1 COL4A4 IL1RAPL2 MAJIN TRIM59 CCL20 TAS2R3 FABP7 MAB21L4 SLAMF8 TMEM147 ELP2 CDX2 OR9K2 LIN28A KIAA0408 CAPN15 GNB2 DRC4 CHIA RGS8 TOR3A SERPINB10 VSTM2A ACSBG2 SMURF2 FRAS1 RPL37A CCND2 OPA1 B3GAT1 KCNA2 OR13H1 NDNF CFAP276 SLC10A6 RRAGB ST6GALNAC2 GREM1 YBX1 REPS2 CRIPT L2HGDH PTCHD1 TUBGCP6 ALLC YTHDF2 GPX2 BLVRB CDHR4 CNTN2 ETV5 TMOD4 YIPF5 CXCL12 CTXN3 KRTAP4-11 AK8 DMTN MLF1 TOPBP1 ATP13A2 HHLA2 MYT1 SSR1 DNAJC17 CRABP2 SRRT ERH PGBD5 CLSTN2 KRT81 BATF2 GOLPH3L SLC30A4 MOCOS PTPRD DONSON TSPAN3 UBE2E3 RP2 UNC13A FBXL13 PHB1 SAMM50 RFXANK TAF12 PYGB TRIP6 ZDHHC18 SART1 CGB2 PAPLN JMJD1C ATP5F1A SULT1C4 RNFT1 SEMA3G CLEC9A CDC20 SUSD2 OPTN FRRS1L TOP1MT ZNF3 GCNT7 BHLHA9 PTER TNFSF9 MEGF6 SP100 POLR3GL SRRM1 DHRS7 EPS15 TMEM50B SVOPL OR52W1 B9D1 AKR1B1 RNF123 HAL NUDC TNNC1 HBZ SNRPD2 DBR1 GRIN2D UCKL1 SLC26A6 NEDD8 DGKE ABHD18 SMAD2 RRP12 VAMP3 TPD52 NPAS3 MTHFD2 CLEC16A SLC39A6 DTX1 CBX4 DENND2D SBNO2 UBA7 CD109 DYSF MPL MUC13 KLHL22 ARFGEF1 KCNH7 PHYHIPL LIPN SERTAD2 MRPS28 DOCK3 PPFIA4 GPC5 ENOX2 TMEM65 GIGYF1 TNFRSF19 MED8 TBC1D3I CST4 CCNC PSPC1 SNX19 ZNF292 B3GLCT AMIGO3 RYR2 HERPUD1 PACSIN3 LRRC47 HOMER1 PINK1 POLM MXRA7 DMAC2L TXNDC11 EXOSC9 FHIP2B TGFB3 TSR1 PABPC3 CGB1 MAPK3 METTL5 PTPN13 ZIC3 ABHD12 IGFBP6 POLE3 ADORA3 BPHL ZDHHC20 ZNF135 CSRP1 DECR2 BDH2 CPPED1 GMPPB IDH1 TANGO6 SRARP RAD54L2 VGLL2 NET1 KRT75 SYT8 OR4A16 RFPL4A ZNF282 EDA RBM25 DISP1 CABP7 YWHAE CWC15 AGXT RBM15B PANK3 OR5M3 TRNAU1AP EXO1 CMTM1 CALU TNNI1 ARHGAP19 RFX4 VAT1 TM4SF19 KIFC3 MRPS24 RDH5 TAF13 SMARCC1 ITSN1 TFB1M KIF1A VCF2 HDGF MSI1 UCMA ASB18 GPATCH2L SOX30 KRT14 PCED1A ZP3 NAPEPLD NEUROG2 TRMT6 NPPA OR8J3 SERPINB2 REG3G MTMR3 MT4 PLK3 TUBAL3 ARMCX6 EPB41L5 NRBF2 DDOST ALOX15B CLDN20 CIMAP3 TPRG1L CST6 DNAJC6 MTHFD1L A4GNT CREBL2 SYNDIG1L PIGB CNKSR1 HAUS1 CCDC27 CCDC3 CDH22 H2AC18 ELAPOR1 SON BAP1 MAPKAPK3 SYT6 ARID1A AFMID MAPK8 DEFB129 C1orf56 CLK2 CTSK ATP8A2 SMIM21 ADAM19 USF1 THOC2 ZNF683 TDP1 CADM4 SGSM2 GPATCH3 CRHR2 CDV3 FBLL1 CKAP5 SCAMP3 OAZ2 PLK4 EHBP1 PGRMC2 RAB11FIP3 KCP NDRG4 PSMA5 LSM7 SPTB GLYCTK AMIGO1 ATP5MK ZMAT5 CARD10 OPN1SW CCDC197 TAS2R4 SOAT2 PIGV CNTNAP3B OR7G2 ZNF133 CA4 ADARB2 DIRAS2 PLAC8L1 TAF3 WAS CHRNA9 PRCP RNF150 ARMH1 ADAMTS13 BDNF HSPG2 CAPN5 SLC2A14 KIFAP3 ZNF512 ECHDC1 GOLT1A EIF3J RFXAP GMEB1 ABI3 CHRNA7 ZAN UPB1 IPO5 ACBD6 POP7 TIMP3 RCHY1 DTX2 PUS1 KCND2 PPP2R3C VAV2 CLMN SLC25A42 CMTM3 UTS2R MYCBPAP ASCL2 NEUROD4 CTDSPL2 HELT ZNF835 NALF1 CYP24A1 PRR18 RNF139 HSPB8 ZNF583 ARFGAP2 TAS2R5 GCN1 DPP10 ANXA1 C9orf43 OR7G3 ETV1 UPK2 RND1 ABCC12 SRPK1 S1PR5 SLC25A10 IFNL1 HEXA REG1B NCEH1 LEF1 EHD1 FAM20B FOSL2 JADE1 C20orf141 LRRC7 SLIT1 SH2D2A DPPA3 EVX1 RGPD4 THSD4 TULP3 GRK4 ATMIN MSL2 HGFAC MFSD8 TRAPPC14 DNAJC14 KRT86 PDS5B AMDHD1 PLG CBLL1 TMEM182 BANF1 LPP KRTAP4-12 ECI2 FGF19 PDCD4 USP39 MARCHF3 GMCL2 CYP4B1 MED18 TLCD3B TTC36 VN1R4 GOLM2 KREMEN2 C3orf18 PRKAR1A ATL2 HAPLN1 MINDY1 KLHL38 CCDC146 SPG11 GPX1 ZFP41 SMPDL3A ECH1 SIM2 ANO4 DCAF1 BMP1 G0S2 SZT2 ATXN10 GABRA5 TBC1D8B C21orf91 SMARCAL1 SLC2A12 ODAM DDIAS CTNNA2 SFN EPX GPX4 TPST1 LRP8 P2RX7 FDCSP PPP4C TTPA LAMB3 TRPV5 COL14A1 LARP1B CAPNS1 FAM209A NCMAP SPRYD3 C11orf68 CMTM5 BCL10 IFT80 H3C15 SCGB3A2 ZNF746 KCNJ1 KCNIP4 NNAT RIPK1 SPRYD4 ELOA SERPINA5 RAP1GAP MANF C1orf52 TNNI2 AGR2 BIRC5 SEMA6C EDNRA CXCR4 WDFY2 SBF1 CDH3 FAM76B GLS2 ALDH4A1 ANKRD50 BTBD3 CENPM GTF3C6 MYO1F PHYH QPCTL CHCT1 IL6 CYSLTR1 GFRA1 FBLN1 ISG20L2 MOGAT1 TMEM18 N4BP2L2 PCED1B CYB561D1 SALL4 ACTB LEMD1 SLC67A2 FAM163B EFS XG CACNA1D SHOC2 MLLT3 AK5 H4C15 NANP POLR2E KNCN AMPH DISC1 PNPLA3 USP28 LPO GCSH AGA GSAP CYP26B1 PDE4B USP32 PKMYT1 C4orf36 CHI3L2 TTLL7 SPOCK3 PWWP3B FSHR CAPZA3 C1orf87 CSPG5 WDR82 ABL2 LRRC17 TRIOBP DHRS2
Column: gbb0013-0663-SD5.xls-S5_gF_genes_minP_score_0_05-Gene_Symbol
Caption: Results of gene-based analyses

Genes (1331): MIPOL1 ADCY5 PGR GSTO1 MAP7D3 LIFR JAKMIP2 LGI4 PPP1R9B UQCRB EPB41 DCK GSTM2 LILRA5 ACTN2 OR51E1 SLC20A2 SLC7A10 CELF1 DNMBP MSH5 SORT1 CLHC1 BGN LRRC57 GK2 EIF4G1 C15orf40 GPM6A PCOLCE ZFAND3 FHDC1 LRRC14B TAX1BP1 SCG5 ANAPC4 TMEM256 CSRP2 MFF SBNO2 ADAT1 RBM25 L3MBTL3 H2AC25 LSR VWC2 TMT1A ANXA9 GLP1R GRIP2 ADCY8 ZPBP XKR3 SHH LIN52 ZNF616 ZMYND10 TMEM181 FSCN1 PRDM5 ANKRD11 INPP5A ZSCAN1 PNRC2 CLEC4D TRPV2 UBE2J2 NEK9 MCF2L APOBEC1 MED13L HIPK2 EHBP1 KRT15 CDR2 LANCL2 LRRC30 RPAP1 TRPT1 LIN28A COL9A1 DDX59 COG3 GPRIN1 OR5F1 ETV1 ZC3H6 WBP1L STIP1 ITGA2 COX6A2 PGCKA1 VRTN COPS8 TXLNG GXYLT2 TMEM239 IL31RA RPF2 CPAMD8 HSF4 INHBB ZNF862 RGS11 RIPK3 USP12 DAND5 MEIOC MAFK CEP43 HACE1 CBX7 TUBA4A GRAP SLC31A2 PRKAR2B ITGAV SERTM1 TRIM6 SMIM7 ATP1B3 FAXDC2 BSPRY RGS9 TSEN34 ATXN7L1 ARL1 OR1R1 THEMIS2 SLIT1 NR5A2 CCT8 NLRP12 PTGR1 NWD2 PDLIM3 METTL4 UROC1 OR52B6 LRRC4B AHSP PRIM2 MAPRE3 LCK GPATCH3 UBQLN1 AVPR1B GRN SNAPC3 ZNF805 CNTN2 SLC15A1 OR4N2 HORMAD1 AMH KIF11 NFATC2IP MECR ZNF843 CRYAA GCK ATP8B2 FPR2 L3HYPDH IRX6 C6orf118 HEXIM2 ARHGAP33 CEP290 RAB4A ATP8A1 KRT35 SDC3 AOPEP CYLD CLTA CADM2 DNAJC5B OR6B3 HAUS2 RPS27 DROSHA RAF1 ZNF230 ACAD10 SMIM19 OR1E1 PRSS36 GSTO2 ZNF222 SPATA31E1 PLEKHG4B DCAF4L1 PRKX WSCD1 SCN3B RPS27A SLC6A6 TAF13 SULT1C4 ASB5 CNR1 HEXIM1 CACNA1H BBOF1 LYSMD4 ACAD9 RPL6 ZNF155 PPP1R26 CENPB PLEKHS1 TNS3 STAG1 PPWD1 ERP29 ARHGAP28 WWC1 SHISA7 INKA2 ELMO2 BHLHA9 UBIAD1 CAPN5 LHFPL4 VPS50 PLCB3 ZHX1 RNPEP AMIGO1 SLC44A3 NLN ICA1 GPHA2 SETDB2 TEAD1 MAP2 RUVBL1 ECEL1 OLFM1 NUP98 NT5C2 VPREB1 TRIM45 YWHAE G3BP2 SLC5A9 SLC9D1 TEP1 SLC35H1 CCDC12 KLHL13 HCFC1R1 KIAA1217 ENTPD5 TXNRD3 PLD6 SSBP2 OOSP2 KLHL10 MRPL44 REEP1 COL24A1 TRIM72 DHX37 HPX FBXO6 SHISA6 RBMX2 RECK KCNIP2 KHDRBS1 MAPKAPK5 HKDC1 SLC2A14 LHFPL3 PTHLH ATP2A1 ASXL2 RPS14 HDAC4 MMAA SLC6A15 BLMH SLC26A4 TSEN54 CNOT4 COX5B APOBEC3H TRNAU1AP TRPM1 AQR C1orf162 CHRNA10 IMPG1 NAA25 TNFSF4 A1CF GOLM1 LILRB2 ZBBX CDC25B COPA RESP18 ERICH6B OR8H2 RPA2 CST4 AP3B2 POU3F1 MLEC MUC16 LUC7L CNTN4 ZUP1 SLC24A4 UBE4A PPARD CST1 TRAFD1 RFXAP QTGAL ZNF880 ADGRL4 MOB1B L3MBTL4 ATP1A1 SKI ADAMTS17 SPMIP7 SKIC8 NABP1 SCFD2 MAGI1 NUDT22 OTULINL CASQ1 CCBE1 JKAMP ADISSP GSTM5 SF3A2 LSMEM2 PEX3 BLVRB OSBPL11 COX4I1 CD19 TRIB1 BORCS7 MANF ALDH4A1 OR7A10 DYNC1I1 SCNN1D SRSF11 SHISA3 NAE1 GADD45G MED4 TRPV4 LIX1 NEU4 CST9 DCUN1D2 SIGLEC16 TNFRSF10B TTC38 NMUR1 SNX18 CLDN8 BCAP29 SGSM2 MYO7A F7 HBP1 LILRB3 GIPC3 MYO1E C20orf203 ARHGAP12 RWDD2B WDR3 SIM2 TRMU LRRC47 SRM POLR2H NFYB SLC6A11 CTSK ZRSR2 TMEM132B CYP2S1 CCSAP NUAK2 TNFRSF13C LHFPL1 FAM161B ADGRG4 TGFA DUS4L POLR2B MS4A4A YARS1 FAM187B KIAA1671 POTEF GRAMD1B CHST13 ARNT FAM107A ZNF491 DECR1 LY6G6F ALS2CL ACAP3 RPL17-C18orf32 SPI1 OR7A17 MYADM FAM171A2 ZMIZ1 SNRPA OPN4 FCN1 ADGRG5 JSRP1 HSPB8 LRRC7 FAM24B NECTIN1 CST5 DDX20 TTC39B ANGPTL7 CEL STX2 RWDD2A RSPH4A OTOGL MPO KRT12 POLD2 CYB561D1 CGREF1 ITM2C ARL11 ITPKC LRRC32 FSTL5 MANEA GADD45GIP1 PRG3 ZNF12 PAG1 TMEM214 HIGD1C ZFP82 STOM PHF11 SYTL2 KIF14 ITSN1 LRTM1 MPIG6B PSMD2 ACAA1 SOWAHC PARVB GBP1 CDK20 UTP25 SRRM3 NOA1 PTDSS1 MCF2L2 IRGC OR4K1 COX7C INSIG1 KRT28 TTC5 HAP1 HEPACAM2 CTTN ALLC PHACTR2 OPLAH ZNF652 SYAP1 ZNF83 FHOD1 ZNF254 CAPN9 SLC7A5 DCAF1 IARS2 TMCC2 NOPCHAP1 ACTMAP PTPN11 DTX4 CYP2E1 ERH AMBP ACCSL GART PLSCR3 DNAI3 ZNF142 KRABD5 TCP11 PLAC8 ANOS1 GREM1 PLCXD3 DLG2 PTGR2 SUFU LAG3 LIPF ERC1 CALB1 OR3A1 UBTD1 SMARCA4 SLC11A2 EFCAB8 NWD1 C3orf22 MAP3K20 LRRTM4 EML2 AHRR PCNX2 F2R KRTAP10-2 DONSON CPEB1 C16orf46 IPO7 IL22RA1 COMMD2 SYNJ1 KRT20 TENT5B CYP27A1 BICDL1 CCNG2 ZNF429 ZFP14 DLEU7 CHRM5 DNAJC7 MORN3 ARHGAP6 HS3ST2 SLC6A5 RAB35 CIDEC IDNK STAC BPNT1 MYOM3 EXOSC10 DDX4 ATXN7L2 WNT2B HEATR6 BBS10 AGPS RAC2 SCFD1 GPR50 GABRD FOXA1 CLK4 MUC6 WDR90 COQ6 GRM4 TP53I13 IMMP2L ZNF440 PKDREJ GRM2 PAPLN EXT1 IL12B ZDHHC16 GPR135 DNAH7 GABRG1 LRP1B IPO8 KPNA5 GSTM3 VPS4B ITPRIP ARHGEF10 AIG1 KRT27 ZBTB12 ALAD FAM135B MYBPC3 SHC3 POLR2E FNDC5 CCNH MMP25 SLC39A9 RGS4 ANXA7 XYLT1 OR4K13 GRSF1 C6orf163 NBDY MTAP CLIC1 ABHD1 TIMM9 ITGAM RHOU NUP160 SETDB1 SLC22A4 CACNG7 LAMB1 TNK1 SLC22A5 ANKS1A CAPN11 F10 KYAT3 EPHB1 C18orf32 ITGA2B ASAH2B SSR1 NFASC LRRC27 CORO1C STK17B SEMA3A SEMA3B ZNF248 RAB8A COG2 FBXO44 HERPUD2 RAMAC MOV10 TMEM38A VWA7 CCDC89 ZDHHC17 GBP3 GPR15 NOL10 MYL12A ZAP70 COLGALT1 WT1 CHST5 RBMXL1 ST8SIA6 HMSD HOATZ VIL1 PJA2 FERMT3 MDH2 SMARCD3 ZNF287 RHBDL1 RRP9 S100PBP CST2 DCAF17 GTSE1 NAV2 TEPSIN PSEN1 RORA PDIA5 TFCP2 FAM20B NCSTN MRPL35 RABEP2 TMEM54 A4GALT CNNM2 C2CD4C VRK3 KRTAP26-1 PIK3C2A TMEM131 MTPN GABRA2 CNDP2 PDGFC IGFBP4 DENND6B TMEM81 TYRO3 TRARG1 TTLL3 HTR4 STUB1 PAX9 HBQ1 NBN ZC3H11C NHLH1 ZNF503 MKRN2 RGS17 TMTC3 TRIM17 ZNF664 FBXO27 UBE2W TRIM55 RPUSD3 EHMT2 RGMB OR4K5 IFNK MTRF1L HDHD3 RNF187 GOLPH3L OSBPL8 MTERF3 DNASE1 MAPRE1 MEIS3 FAM111A CCT5 PIK3CG CTDSP1 COMT MASP2 TMEM186 PCCB SLC34A2 ZNF473 ZNF436 PALS2 AURKC SERPINB5 SH3RF3 ADAT2 FZD1 STMN2 SLIT2 TMEM208 KRT19 CAPZA1 ADCK5 SEPTIN10 SPIN2B KHK CTAGE1 ELOVL4 HMX3 RBBP5 SLC25A38 CENPK ADTRP GRIP1 DNAH5 ANK2 MCF2 IL1RAPL1 KLHL36 LIN28B SH2B3 UAP1 KDM4C EMILIN1 LTK PEBP4 PYCARD RORB TUBGCP6 OR4K14 NIFK INTS1 BNIP5 STC2 DAB2IP STXBP6 OSBPL2 DDX27 BBS9 SPATA31D1 PLRG1 HENMT1 CDPF1 TERF2IP ZNF830 ZIC4 ARHGAP11A POLE3 TLCD5 PPP2R3A GPX4 FTO TXNDC11 SYPL2 NBAS NAT1 ST7 ZFP1 B3GNT6 AEBP1 IFT70B GSDME ZNFX1 NKX6-1 NYAP2 TFR2 SNX6 FRAT2 CLPTM1 TRAPPC13 NUDC MOSPD3 ACBD4 FAM222A MYBPHL ARID5A LTBP4 RGS13 HSPB1 SSX2IP ZNF500 SH3BP5 EPB41L4B DPYSL5 DCAF12L2 UBE2T DSTYK MPRIP MDH1 PRPF38B SGTB LRRC19 CLEC3A HMGXB3 TPST1 H2BC26 NIBAN3 SVOP ZNF267 TIGAR FBXO5 MRPS2 SLCO1B3 RPL11 FOS KANSL3 PEA15 SMIM8 ART1 ATP6V0E2 ITGAD PHIP DDAH2 LAMP1 FUS DUSP22 ZIC1 NHS CBLL2 ZNF280A BICDL2 ANK1 SLF1 SLC4A3 ILKAP CERS3 OR4C6 CCDC43 CERS2 SPIN3 TPO CD93 THOC6 ANKRD36B HECTD4 PPP3CA XPR1 ODAD2 PIERCE1 ZNF326 GPR22 CST3 PLCD4 ARHGEF12 HBA1 FKBP15 GDAP1 MYH1 IFNLR1 FAM220A ZNF691 PPP2R5B TMEM184A CMAS DRD5 TSPAN9 POFUT1 MYO1D TOMM40 ODAD4 KRTAP10-3 APP AKR1E2 LAP3 CCNB1IP1 CCR8 PDK3 RHOT2 COL27A1 TRIM23 CLASP1 CACNG3 IL20 KRCC1 SDCBP G2E3 MED28 SEC61A1 STOX2 STK36 MRTFB JMJD8 NR0B2 KHDRBS3 CLDND1 RWDD1 FAM184B SLC35F5 FAM241B ZNF383 ATP11C BMPR1B SH3TC2 TMEM116 ZNF613 VPS13D TRIM8 ZNF146 FAM78B B3GNT3 ELOB TIMM17A MAJIN ARFIP1 CCDC175 UGT1A6 NEK7 MPP3 SON SLC39A10 FLVCR2 CCDC69 CSF3 OR4C46 SYNJ2 KRTAP27-1 C16orf90 OR5H2 SYDE1 WDFY1 DNAJC4 CTSS TMIE CDKL2 IFNW1 WHRN AP1S2 ERFE SLC4A10 DOCK4 OR6B2 SSH1 SERPINE2 ST6GAL1 AQP4 ADGRD2 KCNJ8 FER IRAK1BP1 CCDC66 H3-4 SCN2A RFX6 TMED10 CDADC1 METTL16 EYA1 CEP104 PYDC1 DSCAM CTPS2 LY6E TMEM50B PHF14 KARS1 ANKRD2 ATP13A4 GREB1 ERBB4 FCRLB KIF18B ALDH6A1 WNT11 TTC22 PLXNA2 HPCA THSD7A SERPINB2 MN1 HEATR5A EMC7 HK2 OR10P1 LBR ITM2A CHD1 MAFB CYP17A1 ORMDL3 CMTM8 CCNG1 RELB UBLCP1 MME PSMB5 BRDT AGBL5 ZNF106 ARHGEF1 THOC2 CLEC17A TMPRSS11B TMPRSS15 GABARAPL2 ADAT3 AQP10 TMEM74 RXYLT1 FAM234A RAB2A FOXD3 WDPCP LAYN FNDC7 AGPAT1 TAF12 SCUBE2 GLT6D1 CSNK1A1 NR1H4 PTPN13 CCDC190 DCAF8 APAF1 DUSP16 IFNB1 ZNF135 CAPN6 FNDC3A ALPL TXLNB RPTOR USP16 RUFY3 ATP5MC3 DPT KCNE1 TSPAN5 ATP5MG TBC1D10A GSDMA IMMT CETN1 LGI1 ZNF410 CCDC141 TMEM72 MSR1 ODAPH SPNS1 CEACAM3 FBXO2 OR2AP1 CRTC3 PDIK1L LAT2 CNTNAP5 PLCG2 ATF2 RNF150 ARMH3 ZNF615 PEX19 TMEM98 LAT DTWD2 TSPEAR RPE65 FRAS1 RBBP7 CCT6B FAM110D TIGD4 GPR68 GPATCH8 NPRL2 CNP MOB3C GK LY9 SERTAD2 ZNF614 CLSTN2 LRRC3C SRRM2 TAF11 IFNGR2 ZFP37 PPA1 ATP2B2 ST7L AS3MT RNASE10 SRSF4 DENND4C GCSH SNAP23 PSMA5 ZNF483 TUBA1C ZNF25 EPCIP FHL1 RPS13 MKNK1 VEGFB KRT10 PDE5A COG5 LY6G6C ESPNL CLIC5 RAPSN CSRNP3 SHOC2 ZNF33B MYH2 DUSP1 NRG1 CRYZL1 DBF4B PAPOLG CNOT9 C10orf62 CSAD KRTAP13-2 PSIP1 SPATA31D3 NKX6-2 ASB10 FRAT1 PPP2R2C PRSS33 PARS2 FSTL4 BTG4 FCRLA SAMD9L ADARB2 HBA2 ZNF284 ZNF223 CFAP47 EFR3A ZNF677 KRT36 AMD1 DISP1 GNG12 COL14A1 DCX GSDMB SNN HGSNAT EXOSC1 ARHGAP19 SEC22A WDR47 WWC3 TNRC6A EPHB2 PLAC1 SLC8B1 GGTLC1 ACTR1B NHSL3 BAAT NIN PPP1R2 TTLL4 OR4L1 POLR1A OR51D1 TUBB4A PMM2 ACER3 VENTX PANK1 LCP2 CHPF2 RAD54L2 CLUL1 RNF25 CLDN9 PRKCQ ABAT DYNLT2B FBXL8 MNT UGT2B10 SMPDL3B DAO TADA3 LDB3 FBXL7 LMO4 PLXND1 PPT2 ALCAM KRTAP24-1 DNAJC28 DDX6 RPL22L1 SV2B TMEM202 PGBD4 SCP2D1 CLDN6 FHIT TAF7L SRSF10 RHOC ANK3 ATXN2 POTEA MT4 AGL PLD1 RLIG1 SLC2A7 SSPN KMT2A ABR FUCA2 CD109 TNFRSF8 UTP20 DCSTAMP KIF12 TNFRSF12A MRPL41 RBMX LRRN3 CHIA DYNC1LI2 CYB5R1 BCS1L PTCD3 LYRM4 SPEF1 NEXN OTX1 RPS9 TTL ZNF608 GATA2 ADAMTS6 HSPA9 MUC15 AKNA MALT1 MTOR ACSL1 TEX264 LRRC75A THUMPD2 TMEM94 MCOLN3 TCERG1L LLGL2 FPR1 SFXN2 PPP1R14B D2HGDH MAGEB10 ANKRD27 FKBP2 CASKIN2 ETF1 NAB1 RBBP9 SELENOF KRTAP23-1 EMC8 TRAPPC10 OSTM1 CYP4F2 ARHGAP39 TMEM231 CAB39L
Column: gbb0013-0663-SD5.xls-S6_gC_genes_minP_score_0_05-Ensembl_54_Gene_ID
Caption: Results of gene-based analyses

Paper: PMC4261989 (part 1 of 3)
